Paper: PMC4004645
Source: Rummagene, which extracts columns of genes from supplementary tables. Genes are given as human symbols even where the study used another organism, and not in the table's order.

Column: v1.xml-Table_1-Gene
Genes (9): B3GALT6 XYLT2 B3GAT3 EXT2 EXTL1 XYLT1 EXT1 EXTL2 B4GALT7

Column: v1.xml-Table_1-Gene_1
Genes (9): NDST2 EXTL3 NDST3 NDST4 GLCE HS2ST1 NDST1 HS6ST2 HS6ST1

Column: v1.xml-Table_1-Gene_2
Genes (8): HS6ST3 HS3ST3A1 HS3ST5 HS3ST1 HS3ST4 HS3ST6 HS3ST3B1 HS3ST2

Column: v1.xml-Table_2-Gene
Genes (5): CHPF CSGALNACT1 CHSY1 CHSY3 CSGALNACT2

Column: v1.xml-Table_2-Gene_2
Genes (5): CHST3 CHST15 UST CHST7 CHST14
